Gene lists read by software from the paper's tables and supplementary files (Rummagene). Names were converted to human gene symbols, whatever the organism studied; row order is not kept.

Genes (8): C12orf57 C2 C3 C4A C5 C6 C7 C9
Column: pharmaceuticals-14-00277.nxml--Peak
Caption: in Figure 5. The assigned metabolites are listed in Table 2, Table 3 and **Table 4**  Metabolites of CPFPX generated in liver microsomes from various speciesC1C2C3C4C5C6C7C8C9C10C11C12CPFPX

Paper: PMC8003343
